Paper: PMC4941148
Source: Rummagene, which extracts columns of genes from supplementary tables. Genes are given as human symbols even where the study used another organism, and not in the table's order.

Column: jmedgenet-2015-103554.nxml--Gene
Caption: mutations and CNVs have been reported to be related to VACTERL association (summarised in **table 2**)  Candidate genes and CNVs in VACTERL associationTRAP1PCSK5FOXF1–DLL3PTENLPPHOXD13FGF8
Genes (8): LPP, TRAP1, FGF8, PTEN, PCSK5, DLL3, HOXD13, FOXF1
